Paper: PMC8560620
Source: Rummagene, which extracts columns of genes from supplementary tables. Genes are given as human symbols even where the study used another organism, and not in the table's order.

Column: CPR-54-e13128-s005.xls-significant_means-Unnamed_4
Caption: and GE. Uterine epithelial‐stromal crosstalk revealed by the CellPhoneDB software was provided in Table **S5**  Table S5  Click here for additional data file
Genes (388): CCL7 ACVR2A CSF1R ADGRG5 COL27A1 PDGFRB DPP4 EFNB2 FGF2 CCL8 NPR3 GHSR KNG1 TTR AGT GIP SEMA4A COL4A6 COL4A1 CXCL17 CCL2 AVP IFNB1 CRHR2 CXCL3 FGF1 EPHA1 LEFTY1 PROK1 NECTIN1 NOTCH4 NCAM1 LRP1 AGRP PDGFA PYY GPR37 NRP2 TNFRSF1B CD74 COL12A1 EPHA3 FGFR4 PROKR2 TGFB1 CCN6 EFNA1 JAG1 CADM1 TNFSF12 LAMP1 CD226 FGF7 COL13A1 TG VWF GRIN2B FGFR2 TGFB2 CTLA4 COL6A2 NPR2 CCL4 SEMA3E TNFRSF1A TYRO3 IGF1 WNT2B TRH COL18A1 RYK CCR10 GRN WNT5A FGF4 CDH1 PECAM1 F10 PTN CD40 COL2A1 KLRG2 KDR NRG2 CSF1 CXCL5 NOTCH2 FGFR1 ADRB2 JAM2 GCG WNT3A RSPO3 TNFSF13 CCL5 NTRK1 IL4 ALOX5 CRTAM ERBB3 NTF3 PPBP SPN TNFRSF10B RSPO1 COL14A1 LAMC1 EDA NGFR GDF11 TNFRSF11B IL13 ACKR1 LTA CCL22 VGF VIP RLN3 WNT2 TNFSF15 TEK CCK WNT4 CXCL13 PLXNB1 IFNL2 EGF CXCL1 FAM3C CRLF2 TSHB LRP5 POMC CCR2 TNFSF18 CADM3 SPP1 PF4 MDK VEGFA EPHB4 COL4A2 NMU COL5A1 EPHB1 COL6A1 ARTN FGF18 CCL25 EDN2 CD55 PTGIR TNFSF10 COL17A1 EFNA2 NRG1 COL5A3 C5AR1 SEMA7A NPR1 BDNF IFNG PPY PDGFB COL11A1 CD6 TNFSF9 LGR5 AXL PDCD1 MST1 IL15 PLD2 BMP7 CCL24 CCR4 NRTN CMKLR2 TNFSF4 WNT7A CCR1 LRP6 CCL11 COL6A5 ICAM1 RXFP2 COL24A1 SELE CXCR3 COL22A1 ICAM2 INHA PTGER3 GRIN2D FGF5 COL7A1 COL5A2 COL20A1 TNC ACKR3 FPR2 APLNR DSC2 FLT1 CMKLR1 ADORA3 EPHB6 ADIPOQ ICAM4 CD80 COL28A1 TSLP PODXL DLL4 LEFTY2 OXT TNFRSF17 COL15A1 BTLA CSF2 ACE2 MET CD46 GHRHR COL1A2 SEMA5A CXCR2 FGFR3 NECTIN2 SAA1 PTPRC COL6A3 FBN1 NAMPT CORT EREG PLXNB2 FFAR2 CD44 COL8A2 L1CAM TIMP1 TNFRSF8 OMD APELA PROS1 VTN ANXA1 IFNE PSPN CCR5 COL4A3 FGF10 XCL1 F2 FGF17 VCAM1 NGF PVR SELP DLK1 ADORA2A COL16A1 WNT7B GP1BA EPHA2 ASGR2 CXCR6 THY1 ADORA2B CSPG4 INHBE XCR1 GPR75 EPHA4 QRFP COL3A1 CEACAM1 DLL1 FZD7 EPHB3 CSF3 THPO THBS1 BMP2 FZD9 MMP2 IL16 PTHLH CD96 NOTCH3 ADGRL1 COPA APP RSPO2 EPHB2 CXCL2 RLN1 SCGB3A1 TNFSF14 GPR19 CX3CR1 COL19A1 F11R LGALS9 TNF EFNA5 NPPB CXCL10 BMP8B CXCL12 COL10A1 SIRPA INHBC COL9A3 MERTK GALR2 NOTCH1 CD72 ADGRV1 IGF2 COL6A6 ADORA1 HCRT LTBR CD27 TNFRSF13C GUCY2C COL11A2 EPHA8 RSPO4 CNR2 GDF9 PLAUR TNFRSF13B SCT CCL3 FN1 IFNK GAST JAM3 WNT1 COL8A1 ACKR2 CD200 PDGFRA HGF PLXNC1 EGFR EFNA4 COL4A4 TBXA2R CCR3 CD40LG FGF3 MADCAM1 COL4A5 CD160 CD28 COL1A1 UCN FZD6 ANGPT2 TNFSF11 TFRC WNT3 C3 CXADR CD70 COL9A1 LAMA3 TIGIT LGR4 VEGFD SELL IL6 COL26A1 MIF CD48 EFNA3 TGFB3 ESAM PROKR1 NRP1 COL9A2 FLT4 IL1B DLL3

Column: CPR-54-e13128-s005.xls-significant_means-Unnamed_5
Caption: and GE. Uterine epithelial‐stromal crosstalk revealed by the CellPhoneDB software was provided in Table **S5**  Table S5  Click here for additional data file
Genes (381): AXL LDLR TNFRSF11A TNFRSF4 CRHR2 WNT5A ROR1 NMUR2 MC1R IL38 RLN3 SCTR CCR10 GDF7 EDA2R GUCA2B NECTIN3 PDGFRA DLK1 BTC EPHB2 CSF1 CSF2 EPHB1 TNFRSF9 EFNB3 FGF7 NETO2 HCRTR1 GRN CCL8 GHRL EPHA5 GDF10 CCL4 PROKR1 EFNA3 IL1RN SIGLEC1 GPRC5B BMP7 NOTCH2 ERBB3 CADM1 FAM3B DSG2 CXCR4 EDNRA SELPLG VEGFC CCR3 GHSR SSTR1 NTF3 EGF APP PTPRZ1 PTPRS INHBE SORL1 ICOS TNFSF10 SEMA6D APLNR SMO EPB41L1 P2RY6 CCKBR BMP4 CXCL9 CADM4 GDF11 MC5R ANTXR1 WNT3 FAM3C KLRG1 CD38 CCKAR FGFR3 NECTIN2 CCL11 PLXNB3 TNFRSF14 BMP8A ULBP1 IDE ALB SLC7A1 MRC1 GUCA2A MC2R ARF1 NAMPT GDF6 MIF CADM3 OSM MRC2 IL2 COLEC12 IL1B TNFSF13B FGF3 ACKR1 LSR WNT4 LRP1 CCR4 FLT1 FZD4 CNR2 IL17A MET CCL28 IL5 NOTCH4 TEK SPN ADRB2 RARRES2 FZD3 NECTIN4 ERFE JAG1 IL17F GAL TNFRSF1A ITGAL XPR1 RXFP2 TNFRSF1B CXCL12 PROK2 CD86 LIF BMP15 CD177 CD226 WNT2 VIPR2 NGFR NOTCH1 CXCR5 UCN2 PDGFRB HBEGF SELL EDAR DLL3 VIPR1 FAS PTGER4 AVPR1B CELSR3 ADIPOQ NPY2R CCR5 SLC1A5 TSHR DAG1 IL1A FGF9 BMP2 EFNA5 RPS19 CSF3 WNT1 JAG2 NPY1R CD47 GDF3 AIMP1 IL15RA TNFSF11 EPHA3 ACVR2B FZD1 RSPO3 MPL CCL5 NPR3 TNFRSF17 EPHA1 CCL7 CRIPTO ACKR4 PTH1R HGF GPHA2 INHBA CKLF PGF TNFRSF25 WNT11 TNFSF13 IL7 CCR1 NPPC TNFRSF18 WNT3A L1CAM IL10 CD80 SORT1 GDF5 MS4A4A COPA NTRK3 OXTR PDGFD RSPO4 FGFR1 FPR2 SEMA3A IL25 ALCAM GPR152 FGF8 TRHR CD83 CCL17 BDKRB1 RYK CXCL16 GCGR CX3CL1 NRG1 BMP5 XCL1 TGFBR3 SEMA7A ROR2 CLEC2D ANGPT1 TNFRSF12A RXFP1 QRFPR TMEM219 IL33 SELE EFNB1 IGF2R PTH2R TNFSF9 RIPK1 FGF5 NPPB ANGPT4 CD40LG CSF1R IL13RA2 WNT7A SCGB3A1 ASGR1 NTRK1 F11R FGFR2 KL TGFA CCL2 INHBC C3AR1 TYRO3 PDCD1LG2 RSPO1 EFNB2 PTPRK NOTCH3 ESAM ADGRV1 GDNF SIRPA PROKR2 LTB MC4R VEGFB IL15 GRIN2B GAS6 NECTIN1 LEAP2 TNF IL17C PDGFC GRIN2C SLAMF1 HRH1 NCAM1 AREG RAET1E ENHO GLG1 HAVCR2 CD44 CD36 SEMA4G CD200R1 EFNA4 CXCL5 GPR35 AGTR2 BMP3 PSAP FGFR4 AMH FZD5 FZD10 RSPO2 INHBB OSTN SEMA4C DDR1 PLAUR ALOX5AP PLXND1 LTBR CLCF1 VSIR EPHB4 WNT5B SEMA3F CCL3 FLT4 AVPR1A CAMP FPR1 EPHA7 ENTPD1 EPHA2 DLL4 KDR TGFB1 CCR2 NPY4R EGFR SEMA3C CD22 BMPR1A CNTF NODAL TNFSF8 AGER FZD8 BMP6 EPHA8 CCR9 CD96 ADGRE5 MST1R CD34 IL34 GDF2 APLN JAM3 CXCR2 EPHB3 VEGFA SEMA4D FGFRL1 NTRK2 CD274 IL16 CXCR3 CELSR2 NPR2 PTN CSF3R EPGN LGR4 BDNF EPHA4 CD70 FZD2 ADGRG5 IGF1R LGR6 PTPRR CD244 DPP4 TIGIT
